Gene lists read by software from the paper's tables and supplementary files (Rummagene). Names were converted to human gene symbols, whatever the organism studied; row order is not kept.

Genes (91): ACAP1, AK1, ARHGAP45, ARHGDIB, BLK, C16orf89, C1QA, C1QB, CCL21, CD19, CD24, CD247, CD37, CD3D, CD3E, CD52, CD53, CD69, CD79A, CD79B, CLDN4, CORO1A, COX7A1, CR2, CRYAB, CXCL10, CXCL9, CXCR4, CYSTM1, DAPL1, DERL3, ETS1, EVL, FCMR, FDCSP, FN1, FXYD5, GPR183, GPX3, HLA-DRB5, IFI27, IFITM3, IGFBP4, IL16, IL2RG, IL7R, IYD, JUNB, KRT18, KRT8, LAPTM5, LIMD2, LTB, MGST1, MS4A1, MT1E, MT1G, MT2A, NCF1, NCOR2, NOP53, NPC2, NUPR1, OTOS, PAX8, PCP4, PTGDS, PTPN6, PTPRC, RAC2, RASGRP2, S100A1, S100A13, SELL, SEPTIN1, SERPINA1, SORD, SPIB, SPOCK2, SUN2, TBC1D10C, TCF7, TG, TMC8, TPO, TRAF3IP3, TXNIP, TYROBP, VPREB3, WARS1, WFDC2
Column: 41467_2024_50192_MOESM10_ESM.xlsx-I3-gene

Genes (306): A2M, ABCA3, ACP5, AIF1, AK1, AKR1A1, ANAPC11, ANXA1, ANXA2, ANXA5, APLP2, APMAP, APOC1, APOL6, ARF4, ASAH1, ASS1, ATOX1, ATP1A1, ATP1B1, ATP5MC1, ATP5MC3, ATP5MK, ATP6AP2, ATP6V0B, ATP6V0C, ATP6V1F, BEX3, BST2, C16orf89, C1QA, C1QB, C1QC, C1R, CALM2, CALR, CAPG, CCL21, CCL3, CD151, CD22, CD24, CD37, CD59, CD63, CD68, CD69, CD79B, CD9, CDKN1A, CFB, CHI3L1, CIAO2A, CKB, CLDN1, CLDN3, CLDN4, CLDN7, CLIC3, CLTA, CLU, CNN3, COL8A1, COX6A1, COX6C, COX7B, COXFA4, COXFA4L3, CPVL, CR2, CRYAB, CSTB, CTNNA1, CTSB, CTSC, CTSD, CTSE, CTSL, CTSS, CTSZ, CXCL10, CXCL11, CXCL12, CXCL14, CXCL16, CXCL9, CXCR4, CYCS, CYSTM1, DAPL1, DBI, DCN, DEGS1, DIO2, DMKN, DSTN, DYNLL1, DYNLT1, ECHS1, EIF5A, ENO1, EPCAM, EPSTI1, ETHE1, FABP5, FAM20A, FBP1, FCER1G, FCGR3A, FCMR, FDCSP, FGL2, FN1, GBP1, GBP2, GBP4, GBP5, GLUL, GNG10, GNG5, GPNMB, GPRC5A, GPX3, GRN, GSN, GSTO1, HLA-DMA, HLA-DMB, HLA-DQA1, HLA-DQB1, HLA-DRB5, HOPX, HSBP1, HSP90AA1, HSPA5, HSPB1, ICAM1, IDO1, IFI27, IFI30, IFI6, IFIT3, IFITM3, IFNGR2, IL4I1, ITGA3, ITGAV, IYD, KDELR1, KLF2, KRT18, KRT19, KRT7, KRT8, LAP3, LAPTM4A, LDHA, LGALS1, LGALS3, LGALS3BP, LGMN, LILRB4, LIPA, LITAF, LST1, LTA4H, LTB, LY6E, LYZ, MDH1, MDK, MGP, MGST1, MGST3, MPZL2, MS4A1, MS4A6A, MT1E, MT1G, MT1H, MT1X, MT2A, MUC1, MYDGF, MYL12B, NCF1, NDUFA6, NDUFB1, NDUFB2, NDUFB4, NDUFB6, NDUFC2, NINJ1, NOP53, NPC2, NUPR1, P4HB, PAX8, PCBD1, PCP4, PDCD5, PDIA6, PDZK1IP1, PERP, PHPT1, PKM, PLAAT3, PLAAT4, PLAUR, PLEK, POLR2I, POMP, PPA1, PPIB, PRDX1, PSAP, PSENEN, PSMA6, PSMB6, PSME2, PTGDS, PTTG1, RAB10, RAB7A, RASGRP2, RASSF4, REEP5, RNF181, RPS27L, RRAD, S100A1, S100A10, S100A11, S100A13, S100A14, S100A16, S100A6, S100A8, S100A9, SAT1, SCARB2, SCPEP1, SDC4, SDCBP, SEC61G, SELENOW, SELL, SERPINA1, SERPINB1, SERPING1, SFTPB, SLC25A39, SLC25A5, SLC34A2, SLIRP, SLPI, SNX1, SOD2, SORD, SPATS2L, SPIB, SPINT1, SPINT2, SPP1, SQOR, SQSTM1, SSR3, STAT1, TACSTD2, TAP1, TAPBPL, TCF7, TCL1A, TG, TGFBI, TGM2, TIMP1, TMBIM1, TMBIM6, TMED10, TMEM141, TMEM147, TMEM176B, TMEM219, TMEM265, TNFRSF12A, TPO, TREM2, TRIM69, TSC22D1, TSHR, TSPAN1, TSPO, TUBA1B, TUBA1C, TUBB4B, TXN, TXNDC17, TXNL1, TYROBP, UBE2L6, VAMP8, VPREB3, WARS1, WFDC2, YWHAE
Column: 41467_2024_50192_MOESM10_ESM.xlsx-I4-gene

Genes (72): A2M, AIF1, APOC1, ATP1A1, BANK1, C1QA, C1QB, C1QC, CCL18, CCL21, CCL5, CCN1, CD14, CD22, CD24, CD68, CD8B, CLU, CR2, CST7, CXCL10, CXCL9, DERL3, EGR1, EIF4B, EWSR1, FCER1G, FCER2, FCGRT, FCRLA, FDCSP, FGL2, GAA, GPNMB, GZMA, GZMK, HCST, HERPUD1, HLA-DRB5, IER2, IFI27, IGFBP5, IL32, JUN, JUND, LGALS1, LIME1, LRP1, LST1, LYZ, MARCKSL1, MS4A1, MS4A6A, MT-ND2, MYDGF, MZB1, NKG7, PAX8, PLD3, PLPP3, PRDX4, RABAC1, RGS10, RNASE1, S100A10, SELENOP, SSR4, TCL1A, TIMP1, TYROBP, VPREB3, XBP1
Column: 41467_2024_50192_MOESM10_ESM.xlsx-I5-gene

Genes (172): ACKR1, ACTR3, ADIRF, ANKRD13A, ANP32B, ANXA1, ARPC5L, ATP5PB, BASP1, BCAS4, BCL2A1, BCL2L12, BIK, BIRC5, C1QA, C1QB, C1QC, C1R, C7, CBX3, CCL19, CCL2, CCL21, CCL5, CCN1, CCNB1, CCNB2, CCT3, CCT5, CCT8, CD19, CD22, CD40, CD53, CD72, CD79A, CD79B, CD83, CDC20, CDK1, CDKN3, CENPM, CKS1B, CKS2, CLU, COX17, CPNE5, CR2, CST3, CSTA, CXCL13, CXCL9, DBI, DCK, DEF8, DHRS9, DUSP1, DUT, EAF2, ELL3, ENG, ENY2, ERH, EZR, FABP5, FCER2, FCGRT, FCRLA, FDCSP, FOS, GCHFR, GDI2, GIMAP7, GINS2, GMDS, GRHPR, H2AZ1, H2AZ2, HMCES, HMGA1, HMGB1, HMGB2, HMGN1, HMGN2, HNRNPA3, HSPE1, IER3, IFITM3, IL32, IL4R, IL7R, ILF2, IMP4, IRAG2, JPT1, KPNA2, LAT2, LMO2, LSM5, LTF, LUM, LYPLA1, MARCKSL1, MCM7, MCTS1, MEF2B, MOB1A, MRPL20, MRPL51, MS4A1, MTHFD2, NANS, NASP, NME1, NOP10, NR4A1, PARP1, PCLAF, PCNA, PIK3AP1, PLK1, PLVAP, POLR2K, POMP, POU2AF1, PRDX1, PTTG1, RAMP3, RAN, RANBP1, RBBP4, RBM8A, RFTN1, RGS13, RPA3, RPL22L1, RRM2, SELENOT, SERPINE2, SLC25A5, SLIRP, SMIM14, SNRNP25, SNRPD1, SNRPD3, SNRPE, SNRPF, SNRPG, SPIB, STAG3, STAP1, STMN1, SWAP70, SYPL1, TAGLN, TCL1A, TNFRSF13C, TOMM5, TOP2A, TPD52, TSLIG1, TUBA1B, TUBB, TUBB4B, TXNDC17, TYROBP, UBE2C, VDAC1, VPREB3, VWF, ZFP36, ZWINT
Column: 41467_2024_50192_MOESM11_ESM.xlsx-0-gene; 41467_2024_50192_MOESM11_ESM.xlsx-1-gene

Genes (871): A1BG, ABCA3, ABRACL, ACADVL, ACAP1, ACKR1, ACP1, ACTG1, ACTN4, ACTR3, ADGRE5, ADRM1, AEBP1, AGRN, AHNAK, AIF1, AIP, AKR1A1, AKR1B1, ALKBH7, ALOX5AP, ANAPC11, ANAPC16, ANKRD12, ANP32A, AP2S1, APLP2, APOC1, APOE, APP, APRT, AQP1, ARF1, ARF5, ARFRP1, ARHGAP4, ARHGAP45, ARHGDIB, ARHGEF1, ARL6IP4, ARL6IP5, ARLN, ARPC1B, ARPC2, ARPC3, ARPC5, ARPC5L, ATOX1, ATP13A4, ATP1A1, ATP1B1, ATP2A3, ATP5F1A, ATP5F1E, ATP5IF1, ATP5MC1, ATP5MC2, ATP5MC3, ATP5ME, ATP5MF, ATP5MG, ATP5MJ, ATP5MK, ATP5PB, ATP5PF, ATP5PO, ATP6V0B, ATP6V1F, ATP6V1G1, AURKAIP1, B2M, B3GAT3, BACC1, BAD, BANF1, BATF, BAX, BBLN, BCAS4, BCL2A1, BGN, BIN1, BLK, BLOC1S1, BLVRB, BOLA2B, BRK1, BST2, BTF3, BTG1, BTG2, C12orf57, C16orf89, C19orf53, C1orf122, C1orf162, CACYBP, CALM3, CALR, CAPG, CAPN1, CAPZB, CARD16, CASP4, CAV1, CAVIN1, CCDC124, CCDC167, CCDC85B, CCL19, CCL2, CCL21, CCL3, CCL4, CCL5, CCM2, CCN2, CCND3, CCNDBP1, CCT8, CD19, CD247, CD37, CD3D, CD3E, CD48, CD52, CD53, CD69, CD7, CD79A, CD79B, CD83, CD8A, CD8B, CD99, CDH16, CDK2AP2, CFD, CFL1, CHCHD2, CHCHD5, CHLSN, CHMP4A, CHURC1, CIAO2A, CIAO2B, CIB1, CIMAP1B, CIRBP, CISD3, CKLF, CLDN4, CLIC1, CLPP, CLU, CNBP, CNN2, CNPY3, COA4, COL23A1, COL6A2, COMMD6, COPS9, CORO1A, CORO1B, COTL1, COX14, COX17, COX4I1, COX5A, COX5B, COX6B1, COX6C, COX7A2, COX7A2L, COX7B, COX7C, COX8A, COXFA4, CPE, CRIP1, CRIP2, CRYAB, CS, CSF1R, CSK, CSKMT, CSNK2B, CST7, CSTB, CTSC, CTSH, CUTA, CXCL10, CXCL13, CXCL9, CYB5R3, CYBA, CYBC1, CYBRD1, CYC1, CYTIP, DAD1, DAPL1, DAZAP2, DBI, DBNL, DCTN3, DCXR, DDIT4, DDT, DDX39A, DDX5, DERL3, DGCR6L, DGUOK, DIO2, DMAC1, DNAJA1, DNAJC15, DNAJC4, DNPH1, DPM2, DPM3, DRAP1, DUOX1, DUT, DYNLL1, DYNLT1, EAF2, EEF1B2, EEF1D, EFEMP1, EGFL7, EHD2, EIF1, EIF3F, EIF3G, EIF3H, EIF3K, EIF3L, EIF6, ELOB, ELOC, EMC6, EMP3, EPCAM, EPHX1, ERBB2, ERP29, EVL, EWSR1, FAAP20, FARP1, FAU, FBXW5, FCER1G, FCGBP, FCGRT, FCMR, FCRLA, FDCSP, FDPS, FERMT3, FIS1, FKBP11, FLNA, FLT3LG, FTH1, FUOM, FUS, FXYD5, GABARAP, GABARAPL2, GADD45B, GCHFR, GHITM, GIMAP1, GIMAP4, GIMAP5, GIMAP7, GLIPR2, GMFG, GNAS, GNG5, GNG7, GPAA1, GPR183, GPRC5A, GPSM3, GPX3, GPX4, GRB2, GRHPR, GRK2, GSDMD, GSN, GSTK1, GUK1, GYPC, GZMA, GZMK, GZMM, H1-10, H2AJ, H2AZ1, H3-3A, H3-3B, HCLS1, HCST, HDAC5, HIGD2A, HINT1, HINT2, HLA-DMA, HLA-DMB, HLA-DPA1, HLA-DPB1, HLA-DQA1, HLA-DQA2, HLA-DQB1, HLA-DRA, HLA-DRB1, HLA-F, HMGB2, HMGN1, HMGN2, HMGN3, HNRNPA1, HNRNPA2B1, HNRNPC, HNRNPM, HSP90AB1, HSP90B1, HSPA8, HSPE1, HSPG2, HVCN1, IAH1, ICAM2, ICAM3, ID3, ID4, IFI27, IFI27L2, IFI30, IFI6, IFITM1, IFITM2, IGFBP3, IGFBP4, IGFBP5, IGFBP7, IGFLR1, IL10RA, IL16, IL2RG, IL32, ILF2, INMT, IRF1, IRF9, ISCU, ISG15, ISG20, ITGB2, ITM2A, ITM2C, IYD, JCHAIN, JOSD2, JPT1, JTB, JUNB, JUP, KCNJ16, KLF6, KRT18, KRT7, KRT8, KXD1, LAGE3, LAMB2, LAMTOR1, LAMTOR4, LAMTOR5, LAP3, LAT2, LCK, LCP1, LDHB, LEPROTL1, LGALS1, LGALS2, LGALS3, LGALS3BP, LIMCH1, LIMD2, LIME1, LITAF, LMNA, LMO3, LRCH4, LRPAP1, LSM10, LSM2, LSM3, LSM4, LSM6, LSM7, LSP1, LTB, LY6E, LYZ, MAD1L1, MAD2L2, MAGOH, MAOA, MAP2K2, MAT2B, MBD6, MDH1, MDH2, MDK, MEA1, METTL23, METTL26, MGST3, MICOS10, MICOS13, MIEN1, MIF, MLF2, MMP9, MOB1A, MPG, MRPL11, MRPL12, MRPL14, MRPL20, MRPL23, MRPL28, MRPL33, MRPL34, MRPL4, MRPL41, MRPL43, MRPL51, MRPL52, MRPL55, MRPL57, MRPS12, MRPS18C, MRPS21, MRPS23, MRPS24, MRPS34, MRPS6, MS4A1, MS4A6A, MT-ATP6, MT-ATP8, MT-CO1, MT-CO3, MT-CYB, MT-ND1, MT-ND2, MT-ND3, MT-ND4, MT-ND4L, MT-ND5, MT2A, MTCH1, MTLN, MXRA7, MYD88, MYDGF, MYL12A, MYL12B, MYL6, MYL9, MYO1G, MZB1, MZT2A, MZT2B, NAA38, NACA, NAGK, NAXE, NBEAL2, NCF1, NCOR2, NDUFA1, NDUFA11, NDUFA12, NDUFA13, NDUFA7, NDUFAB1, NDUFAF3, NDUFAF8, NDUFB1, NDUFB10, NDUFB11, NDUFB2, NDUFB3, NDUFB4, NDUFB6, NDUFB7, NDUFC1, NDUFC2, NDUFS6, NDUFS7, NDUFS8, NDUFV1, NDUFV2, NEDD8, NENF, NFIA, NFIB, NFIC, NFIX, NFKBIA, NHP2, NKG7, NKX2-1, NME2, NME3, NOP10, NOSIP, NPM1, NPNT, NSA2, NT5C, NTRK2, NUCKS1, NUDT1, NUDT22, OAZ1, OST4, OXLD1, PAIP2, PARK7, PARP10, PAX8, PAXX, PCMT1, PDCD1, PDCD5, PDCD6, PDLIM2, PEBP1, PER1, PFDN2, PFKL, PFN1, PGAM1, PGK1, PGLS, PHB2, PHPT1, PIM2, PIN1, PKN1, PLAAT4, PLD3, PLEK, PLEKHJ1, PLPP3, PLPP5, PLVAP, PLXNB1, PNKD, POLD4, POLE4, POLR1D, POLR2E, POLR2F, POLR2G, POLR2I, POLR2J, POLR2L, POMP, POP5, POU2AF1, PPA1, PPCS, PPDPF, PPIA, PPP1CA, PPP1R15A, PPP1R18, PRDX3, PRDX4, PRDX6, PRKCH, PRMT1, PRPF31, PRR13, PSMA2, PSMA6, PSMA7, PSMB10, PSMB2, PSMB3, PSMB5, PSMB8, PSMB9, PSMD4, PSMD8, PSME1, PSME2, PTGDS, PTMA, PTPN7, PTPRC, PUF60, PYCARD, RAB5C, RABAC1, RAC1, RAC2, RAMP3, RAN, RANGRF, RAP1B, RARRES2, RASGRP2, RBIS, RBM3, RBM47, RBM8A, RCSD1, RER1, REX1BD, RGS1, RGS10, RGS19, RHOC, RHOF, RHOG, RHOH, RNASEH2C, RNASEK, RNF181, RNF7, RNH1, RNPS1, ROMO1, RPL10, RPL10A, RPL11, RPL12, RPL14, RPL15, RPL17, RPL18, RPL19, RPL22, RPL22L1, RPL23A, RPL26, RPL27A, RPL30, RPL35A, RPL36AL, RPL41, RPL6, RPL7A, RPL8, RPLP0, RPS10, RPS12, RPS13, RPS15, RPS15A, RPS19BP1, RPS2, RPS21, RPS23, RPS26, RPS27A, RPS27L, RPS28, RPS29, RPS3, RPS3A, RPS4X, RPS4Y1, RPS5, RPS6KB2, RPS7, RPS8, RPSA, RTRAF, S100A10, S100A11, S100A4, SAP18, SARAF, SASH3, SCAND1, SDC4, SDF4, SDHB, SDHC, SEC11C, SEC61B, SEC61G, SEC62, SELENOH, SELENOK, SELENOM, SELENON, SELENOS, SELENOW, SELL, SEM1, SEPTIN1, SEPTIN6, SEPTIN9, SERP1, SF3B5, SFTPB, SH3BGRL, SH3BGRL3, SHMT2, SIPA1, SIVA1, SKP1, SLC25A29, SLC25A3, SLC25A5, SLC25A6, SLC26A4, SLC26A7, SLC3A2, SLC44A1, SLC5A3, SLC5A5, SLCO2B1, SMAP2, SMARCB1, SMIM26, SNRPB, SNRPC, SNRPD1, SNRPD2, SNRPF, SNRPG, SNU13, SNX17, SORD, SPARC, SPCS1, SPCS2, SPIB, SPTBN1, SRGN, SRP14, SRP19, SRP9, SSNA1, SSR2, SSR4, ST13, STK17B, STMN1, STMP1, STXBP2, SUB1, SUMO2, SUPT4H1, SUSD3, SYNE2, SYNGR2, TAF10, TBC1D10C, TBCA, TBCB, TCL1A, TFF3, TG, TGFB1, THOC7, TIMM10, TIMM13, TIMM17B, TIMM8B, TIMP3, TLE2, TMA7, TMBIM4, TMC6, TMEM109, TMEM134, TMEM141, TMEM14C, TMEM176A, TMEM176B, TMEM219, TMEM256, TMEM258, TMSB10, TMT1A, TNFAIP8, TNFRSF14, TNFRSF4, TNXB, TOMM5, TOMM6, TOMM7, TPI1, TPM3, TPM4, TPO, TRABD, TRAF3IP3, TRAPPC5, TRAPPC6A, TRIR, TRMT112, TSC22D4, TSHR, TSPAN1, TSPO, TSTD1, TUBA1B, TUBB, TWF2, TXN, TYROBP, UBE2D2, UBE2D3, UBE2L6, UBL5, UBXN1, UCP2, UFC1, UFM1, UNC93B1, UQCC3, UQCR10, UQCR11, UQCRB, UQCRC2, UQCRFS1, UQCRH, UQCRQ, UXT, VAMP5, VAMP8, VASP, VDAC2, VPREB3, VSIR, VWF, WASF2, WBP1, WDR1, WIPF1, XBP1, YPEL3, YPEL5, YWHAZ, ZFAND6, ZFP36, ZFP36L2, ZNF428, ZNF593, ZNF706
Column: 41467_2024_50192_MOESM12_ESM.xlsx-Differential_gene_expression-gene

Genes (22): CD19, CD3D, CD3E, CD52, CD68, CD79A, CR2, CXCL13, DES, DIO1, FDCSP, GZMK, LTF, MS4A1, MYH11, NCOR2, PAX8, SLC26A7, TG, TPO, TSHR, VWF
Column: 41467_2024_50192_MOESM14_ESM.xls-Figure_1-Unnamed_2

Genes (24): ACKR1, CCL18, CCL21, CD163, CD19, CD3E, CD68, CD69, CD8A, CR2, CXCL13, CXCR4, FDCSP, GZMK, IFI30, IYD, JCHAIN, LTB, MS4A1, NCOR2, PAX8, PLVAP, TG, TPO
Column: 41467_2024_50192_MOESM14_ESM.xls-Figure_7-Unnamed_2

Genes (40): ADGRG1, AQP1, B2M, B4GALT1, BTG2, CAT, CCL19, CD74, CITED2, COL4A2, COX5B, COX6A1, COX7A1, CYBA, DDX5, DSP, GPX4, HLA-DPA1, HLA-DPB1, HLA-DRA, HLA-DRB1, ID2, ISCU, ITGB1, JCHAIN, KLF2, MAGED1, MIF, MT1G, NDUFA13, NDUFB2, NDUFB7, NDUFS7, NPNT, NUPR1, PTEN, SGK1, VEGFA, YWHAE, YWHAZ
Column: 41467_2024_50192_MOESM14_ESM.xls-Supplementary_Figure_10-Unnamed_2

Paper: PMC11246508 (part 3 of 3)
